Source: Rummagene, which extracts columns of genes from supplementary tables. Genes are given as human symbols even where the study used another organism, and not in the table's order.

Genes (20): ITGA6, CD9, CD53, CLDN1, MET, CLDN7, EGFR, TSPAN1, TM4SF1, LIF, TM4SF20, CD44, TSPAN6, TM4SF5, ITGA3, CD82, EPCAM, MSN, TSPAN8, TSPAN15
Column: v1.xml-Table_1-Table_la_GAMMA_analysis_version_07_10_2016

Paper: PMC6615572
